Paper: PMC5368598
Source: Rummagene, which extracts columns of genes from supplementary tables. Genes are given as human symbols even where the study used another organism, and not in the table's order.

Column: srep45332.nxml--Gene_Symbol
Caption: sample using the same criteria described in the Methods section regarding all the DUSPs (**Table 2**)  Result of gene expression microarray of SYO-1 parental and pazopanib-resistant clones about DUSPsDUSP6DUSP10DUSP5DUSP5P1DUSP22DUSP11DUSP15DUSP28DUSP19DUSP4Gene SymbolDUSP9DUSP18DUSP23DUSP1DUSP16DUSP8DUSP2DUSP12DUSP3DUSP14DUSP13DUSP21DUSP26DUSP27DUSP7
Genes (22): DUSP1, DUSP10, DUSP11, DUSP12, DUSP14, DUSP15, DUSP16, DUSP18, DUSP19, DUSP2, DUSP21, DUSP22, DUSP23, DUSP26, DUSP28, DUSP3, DUSP4, DUSP5, DUSP6, DUSP7, DUSP8, DUSP9
